Paper: PMC7387538
Source: Rummagene, which extracts columns of genes from supplementary tables. Genes are given as human symbols even where the study used another organism, and not in the table's order.

Column: 41598_2020_69488_MOESM2_ESM.xlsx-Sheet1-Supplementary_Table_1
Caption: characteristics of the parental tumours and derived organoids, we performed targeted capture sequencing of **1**  Supplementary Table 1
Genes (238): ABCB5 ABCC1 ABCC11 ABCC6 ABCF1 ABL1 ACVR2A ADAM29 ADAMTS20 ADGRL3 ADNP AFF3 AKT1 ALK ANKRD11 ANO10 APC ARFRP1 ARHGAP35 ARID1A ASXL1 ATR AURKB AXIN2 BAX BCL11A BCL9 BCR BICRA BRCA1 BRCA2 BRD3 BRIP1 CASP5 CBL CCN6 CD22 CD33 CD58 CD80 CDC42EP1 CDH11 CDH5 CDK12 CHD3 CHST3 CIITA CLDN16 CLOCK COL1A1 CSMD3 CTNNA1 CTNNB1 CYBA CYP2A13 CYP2C19 CYP2D6 CYP2E1 CYP2F1 CYP2W1 CYP3A5 CYP4A11 CYP4A22 DCC DNMT3A DST DTX1 EGFR ELF3 EP400 EPHA1 EPHA2 EPHA3 EPHA5 EPHX1 EPPK1 ERBB3 ERBB4 ETV5 EZH2 FANCD2 FANCF FBXW7 FGF6 FGFR3 FH FLT1 FLT4 FOXM1 FOXP1 FUT3 GCNT2 GNAQ GOT1L1 GPRIN2 GRM8 H1-2 HAVCR1 HCAR1 HSP90AA1 IDH1 IGF2R IKZF1 IL11 INSR IRF4 ITGB2 KMT2A KMT2B KMT2C KMT2D KNL1 KRT4 KRTAP4-3 KRTAP5-1 KRTAP5-2 LCE4A LRP1B LRP2 MAGEA3 MAGI1 MAML2 MAP3K1 MAPK8IP1 MARK4 MCL1 MCM2 MED12 MLH1 MMP2 MN1 MRE11 MS4A1 MSH2 MTHFR MTOR MYB MYH11 MYH9 MYL1 NALCN NCOA1 NCOR1 NCOR2 NDRG1 NEFH NFKB1 NFKB2 NIN NOS3 NOTCH1 NR1H2 NRAS NRP2 NTRK3 NUMA1 NUP98 OR6C76 PAK3 PARP1 PAX7 PBRM1 PER1 PIK3C2B PIK3CA PIK3CG PIK3R1 PKHD1 PLEKHG5 PML POLR1G POT1 PRAG1 PRKAA1 PRKDC PRX PSIP1 PTCH1 PTCH2 PTDSS2 PTEN PTPN11 PTPRT RAD50 RALY RASA1 RB1 RBMX RELN RICTOR RNF145 RNF213 RNF43 ROCK1 ROS1 RPS6KA6 SBDS SEPTIN9 SERPINA10 SETBP1 SETD2 SGK1 SLC19A1 SLC22A1 SLC35G2 SMC1A SMO SOX11 SPEN SRPRA SVIL SYNE1 TAF1L TAL1 TBC1D23 TET1 TET2 TFAM TFE3 TGFB2 TGFBR2 TMEM60 TMPO TNFAIP3 TNFRSF8 TNK2 TP53 TPR TRIP11 TRRAP TSC2 TSHR TSHZ3 ULK4 UVSSA VEGFB ZNF217 ZNF521
